Paper: PMC9762726
Gene lists read by software from the paper's tables and supplementary files (Rummagene). Names were converted to human gene symbols, whatever the organism studied; row order is not kept.

Column: essr-51-02.pdf-10-SLC45A1
Genes (6): CPNE8, PIN1, GALNT17, KANSL1, GAPVD1, SKIDA1
